Source: Rummagene, which extracts columns of genes from supplementary tables. Genes are given as human symbols even where the study used another organism, and not in the table's order.

Genes (972): EPYC, AKAP12, SNCAIP, SHISA3, GLRA2, PDE7B, FCRL5, FOXB2, COL10A1, C9orf152, MEDAG, NNAT, DGKB, GLOD5, BPIFB2, SYNPO2, PRPH2, PDE10A, DDX43, GPC3, P4HA3, PTGIS, JAM2, TPM1, TMEM204, SCG2, MZB1, POU2AF1, NXNL2, MFAP2, HAND1, ZPLD1, TMEM270, NEFL, KLHL4, VIPR1, RGS7BP, ATP1B2, BACH2, CTSG, RCN3, OR51E2, PDPN, PCSK5, MARCOL, HSPB7, TMEM240, ITGA8, CDC20B, DACT3, AOC3, SHISAL1, ADH1C, MUC16, DIPK1C, HIC1, ROR2, HOXA13, VGLL1, MCC, LRRC17, COL1A1, CXCL17, ATP12A, ALDH3B2, TNN, F10, MAPK4, HSPB6, VGLL3, CAPN8, OR2L3, GJB1, LOX, CD36, ATP1A2, RNF128, MITF, COL5A1, LVRN, HOXD12, ARX, HAND2, COL6A6, MATN3, PKHD1L1, DCHS1, EBF2, BPIFB3, OR2L2, OR2AK2, DNER, FOSB, ABCC9, FLRT2, CYP4B1, GLT8D2, PSCA, AGTR1, OR2V2, TTC9, C4BPB, EXTL1, EDIL3, APCDD1L, OR8D4, C3orf70, OR2T8, PALM, LYPD6B, BCL2L15, SLC12A1, ANTXR2, SYDE1, PRND, ADAMTSL1, STARD9, THBS2, ITIH3, CCL21, CNN2, FOXL2NB, SLC24A2, NTNG2, NR4A1, OR2A7, IQCF1, CBY2, KRTAP8-1, BGN, TGFBI, MMP11, PMP22, PLXNA4, SLC43A1, SPOCK1, IL24, CILP2, FRMD6, CNTN1, C5orf46, LAMA2, VIP, ODAM, PON3, C3orf80, ABCA13, RFX8, CCBE1, MYRFL, PHYHIPL, ZNF521, FOXF1, PLCXD3, HTR3A, GREM2, HTR2A, ELAPOR1, TNC, COPZ2, OR51E1, KPNA7, ADGRD1, CCDC80, ASB5, RYR3, COL14A1, STRA8, SPATA6L, MYL2, LRP1, LIPK, SMIM22, TEK, LRFN5, CPXM2, TNFRSF17, COL16A1, PDGFRA, GDF7, COL8A1, PRDM6, HSD17B6, MEIS3, SGK2, TBX4, LDB2, BMERB1, DDC, RADX, P2RY1, MAMDC2, ASPA, GLP2R, LYVE1, KRTDAP, ABCA8, MN1, PDLIM7, DLC1, CDH19, SFRP1, PIK3C2G, BARX1, PSD, SERPINB7, CCL7, WFDC1, ANGPTL5, CLEC3B, ENG, FUT3, CA14, PCSK1, DYNLRB2, PDLIM3, ENPP1, ACE2, SLC22A3, RNASE4, FNDC1, CSDC2, FBXL22, SSTR5, TRPC7, TMEM200B, IRAG1, FUT2, EPHA3, OSR1, CLDN11, CDH13, ACAN, MRC2, LHFPL6, KCNAB1, FRY, ANK2, RBMS3, COX7A1, NRXN1, SCRG1, KLK7, LMOD1, RASGEF1C, DACT1, PTGER3, GALNT5, FAT2, ADCY8, RBPMS, EEF1A2, OTOR, COL4A1, IGFL3, OMD, CDH11, ACP3, CELF4, CORIN, RARRES2, FLNC, GAS1, KRTAP5-8, DNAAF6, SMIM35, ST6GALNAC1, PPP1R1B, PADI1, CCL17, RANBP3L, DDR2, CXCL14, CAPN12, NTRK3, OSR2, NKX2-3, PLAGL1, CACNB2, GRIA2, SH3PXD2B, GPRASP1, BLK, KCNJ10, COL3A1, CRISPLD2, HBG2, SDC1, IGFBP4, KSR2, GUCY1A1, NEFM, VAT1L, C7, PALLD, SVEP1, KERA, TSPAN1, PDGFRL, NTM, KLK9, NPY2R, MAPK10, HEYL, CLMP, PROK1, RFLNB, PRELP, SERPINE1, SRPX2, RNF39, KLHDC8A, JAM3, PRDM8, P2RX1, RAB9B, CHRD, DENND2A, B3GAT1, CRP, RFTN2, MYL11, HHATL, FXYD3, MXRA8, PCDHA8, MGP, NEGR1, CALD1, NAV3, ZFHX4, INSYN2B, PPP1R12B, APOC1, ZNF365, FSTL3, PLA2G5, SCN7A, SGCZ, CCL26, MMP23B, ADGB, INHBA, CCL15, SLC2A4, ANTXR1, CNRIP1, RASL12, MSRB3, ZG16B, POF1B, TMEM158, TCF23, PWWP3B, MMP17, NKX3-2, CLVS2, LILRB4, FGF7, IL21, REN, COL6A1, ATOH8, KANK2, ISLR, ADRA2A, F7, HLF, SAMD12, PRSS35, DRD2, PEAR1, AKAP19, STK32B, ADAMTS16, LHX9, GASK1B, STXBP5L, CPZ, ADCYAP1R1, CRISP3, IL1RAPL2, DIRAS3, LSAMP, TGM5, MYOCD, COL4A6, ITGA5, GRIK2, MMP8, DUSP26, AEBP1, ROBO2, KIAA1755, TFF1, CITED2, MYO3A, FGF1, ONECUT3, EHD2, IGSF5, CPNE7, FGF20, SYNE1, C1QTNF2, CYP3A5, HPCA, INA, GSTM1, GPR12, NID2, RERGL, NECTIN4, ADCY2, KCNH8, RECK, CTNNA2, SCGB1D1, OR2L13, GPT, C4BPA, EDNRA, PABPC5, CCN4, CPED1, SLC23A1, ALKAL1, GOT1L1, PODN, SOBP, FZD1, LRRN3, PVALB, SGCG, SEZ6, SRD5A2, ITGA11, HSPB8, WNT2B, JCHAIN, TYRP1, APOD, CRISPLD1, EGR3, SYNDIG1L, CAVIN2, SSC5D, CACNA1H, TBX18, CPE, MSLN, NDNF, TNXB, CALB2, FAM180A, LPAR3, CDKN1C, SCGB3A1, ZNF560, FAM216B, SMAD9, ASXL3, GRIK3, NR5A1, NDN, SIGLEC11, C1orf87, PDE1C, SIGLEC12, ADRB3, LBP, GAS7, NFASC, HEPH, CST9, C11orf96, SPON2, LCTL, MXRA5, LDB3, FEZ1, DKK2, HOXA11, LONRF2, FHL2, SELE, PDGFD, OLFML1, ELN, CHIT1, STAR, VEGFD, FUT5, ADAMTS4, FSTL1, PRRT2, AZGP1, CNGA3, ITM2A, CASQ2, KCNE4, ADAM12, EMILIN1, NEXN, KCNMB1, ITLN1, NR4A2, CYP4A22, TIPE3, HMCN1, NREP, TENM3, OXGR1, SCARA5, CACNA1C, IGFBP7, SST, CCL18, ACTC1, ADAM33, ANGPTL1, PHLDB2, FAT4, GREM1, PLA2G2A, ALDH1B1, PER1, RAB23, CD19, MMP14, RSPH10B2, SFRP4, CLIP3, GFAP, OR5P3, ENPP6, HTRA1, DCN, SLITRK6, PAPPA2, GALNT15, KIF26B, PDGFRB, GRIA1, DPT, SPDEF, OR2K2, MMP1, NUDT10, VIT, SFTA2, APOBEC3A, AGTR2, UNC5CL, LRCH2, JPH2, PLIN4, GNA14, FOXN4, EPHA8, THBS1, KLF17, NCMAP, SPHKAP, CERCAM, NRAP, MAGI2, TNS1, RGS16, HTR2C, CMYA5, IHO1, VSNL1, ITGBL1, ADAMTS12, CDKN1A, LMCD1, NR4A3, ADGRB1, LUZP2, LGALS1, EPCIP, CCDC3, WNT5A, CDCP2, OVOL2, GALNT9, FN1, CD79A, CTXND1, MCF2, CTXN2, PRR16, ANGPT4, DIO3, SLC60A1, COL1A2, PCDH9, LDLRAD1, SLIT3, PAPSS2, PDE1B, JCAD, SDR42E2, FAM135B, MOXD1, COL5A2, CCL19, BCAN, PTPRN2, ERP27, SMOC2, DYNC1I1, TMEM255A, ADAMTS5, SLC6A1, ITGA1, FXYD6, PTPRD, STMN2, EIF4E1B, CCN1, TCEAL2, DHRS2, PRRX1, ABCA6, COLEC12, HMCN2, GULP1, ADGRA2, RHOB, FILIP1L, PLA2G2D, FILIP1, HSPB3, PGM5, HAS1, TGFBR3, SH3PXD2A, OLFM3, PTCH2, RBPMS2, CIMAP2, POU2F3, OR2M5, LRRN4, CPO, IRF4, TGFB3, MFAP4, TPO, CHRDL2, PCOLCE, CBLN4, WSCD2, PTGFR, IL22RA2, LPAR4, IGFBP5, GLI3, SAXO1, SYCE1, HOXD13, FOXA2, FBLN1, UNC5C, ORM2, CPN1, TCF21, CAVIN1, PLP1, OR14K1, LUM, CCL11, RFLNA, BCHE, HHIP, PPP4R4, SEMA3C, OGN, EGR2, MYBPH, TPM2, CD248, CALHM5, NKD2, ERLN, DNAH3, GSDMC, KLHDC7B, AKAP6, GPR15LG, MRGPRF, ZNF469, MS4A1, FOXP2, PYGO1, KIT, ERRFI1, CHSY3, MCAM, ATG9B, PDE5A, SMTNL2, C1QTNF7, FGF10, FIBIN, AKR1C2, TEKT4, ASB16, PPBP, SNTN, EDAR, CFAP90, ILDR2, IGFL2, SPINK6, PTCHD1, LIN28A, MMRN1, FBLN5, B3GALT2, ATP6V0D2, ESRRG, NT5E, SLC35D3, ALPK2, AOX1, VIPR2, COL12A1, DES, MMP25, GABRB2, THBS4, PRSS33, THY1, ETV1, TUBB8, LAMB1, CCDC187, SVIL, ANGPTL2, PAGE5, TCEAL7, FBN1, INMT, CALCRL, CCN2, ECEL1, BMP8A, ENOX1, MCHR1, DAPL1, LEMD1, ATP1A4, RCAN1, CREB3L1, LRRN4CL, NID1, ECM2, HNF1B, MYL9, FLG, P3H3, PRICKLE2, TM4SF19, SCUBE2, COL11A1, PAX5, BBOX1, TFF2, CCN5, MFAP5, ADAMTS20, HSPA12B, ADAMTS14, PLN, PRR15L, MMP2, TIMP2, SFRP2, ACTG2, UBE2QL1, CFAP73, NGF, ASPN, PRKG1, SLC14A1, MEX3B, COL21A1, SPARC, CXCL12, PLD5, PCDH11X, DUSP1, PCP4, CFAP65, GREB1L, CACNG2, ANGPT1, ALG1L2, MYOC, SYNM, DLG2, FGF22, COL4A2, RGS5, STOML3, SEMA3D, NR1H4, SLC18A3, GJB2, CPAMD8, AFF2, LAMA4, PCDH18, DRP2, GATA4, PIEZO2, LRRN1, SYTL4, GXYLT2, FRMD4A, TAGLN, LZTS1, ZEB1, PID1, RCAN2, BICC1, ISM1, SORBS1, AQP1, SYTL2, DKK3, FABP4, ID3, FMO3, ECM1, DLK1, PIWIL1, ARHGAP10, FRZB, SOX10, ADAMTS2, STAB2, AMPH, PI16, ADAMTS10, ALDH1A2, CXCR5, GALNT13, PLXDC1, RHBDL3, TNFRSF13B, SCT, NBL1, SPARCL1, CSPG4, CDK15, PEG3, SOX3, HP, GPR25, PLEKHS1, DEFB1, ZCCHC24, ABCB5, ZFPM2, TEX101, RASGRF2, PLPPR3, MYLK, CLSTN2, PLAC9, PBX3, GATA5, SH3D19, BAG2, SEPTIN4, NRK, SHISA2, OLFML3, LIMS2, NCAM2, LOXL2, GRK5, CA4, REEP1, ANKRD34C, RGS2, MUCL1, SLC5A1, SEPTIN11, LAMP5, SPINK13, CYP4Z1, SACK1E, INSYN1, MUC6, BAMBI, GDF6, FSHR, CHRM2, SLC28A3, SOD3, AQP6, COL6A2, TP53AIP1, SHH, GNG11, TGFB1I1, COL6A3, GMNC, NUAK1, CACNA1E, NFE2, SLITRK3, MGARP, ACTA2, TWIST2, FAM3D, XYLT1, GEM, ADGRF1, EPHA5, FHL5, CILP, CAV1, IMPG2, CHAT, DZIP1L, GRIP2, GALNT4, SYNC, RHOBTB3, SLC44A4, SLC22A2, TIMP3, ACSM1, NXPH3, HOPX, MCIDAS, SGCA, COL24A1, ARHGAP6, LRRC15, SMTN, MAB21L2, CCL14, KCNK15, GRP, NEU4, SNAI2, CTSK, LIN7A, ARHGEF25, POSTN, GABRE, CHST9, CXCL13, VCAN, PLPP7, TSPAN18, CCL13, C1QTNF3, CNN1, PLPP1, ARHGAP28, EBF1, FAP, PLSCR2, ANKRD66
Column: 41698_2025_1122_MOESM2_ESM.xlsx-Sheet1-Data_S1_Spot-specific_genes_top1000_calculated_with_FindMarkers_by_Seurat

Genes (23): GRN, TNF, IL16, PTN, IL2, CD40, EGF, TNFSF14, PROS1, PLAU, IL1A, RNASE2, LTA, IGF1, OSM, TNFSF10, HGF, PSAP, SPP1, CRYGC, TNFRSF9, FASLG, IL6
Column: 41698_2025_1122_MOESM8_ESM.xlsx-Sheet1-Data_S7_Secreted_signaling_pathways_in_the_sensitive_group_and_the_resistant_group_in_mixed_spots

Genes (29): RNASE2, MIF, PROS1, PLAU, HGF, PSAP, IGF1, IL1A, ENHO, IL10, CRYGC, TNFSF14, IL16, IL6, GRN, LIFR, IL2, GDNF, FLT3, VEGFA, NPFF, OSM, SPP1, PTN, TNFSF10, RBP4, TNFSF12, TNF, EGF
Column: 41698_2025_1122_MOESM10_ESM.xlsx-Sheet1-Unnamed_3

Paper: PMC12606178
